Paper: PMC3890578
Source: Rummagene, which extracts columns of genes from supplementary tables. Genes are given as human symbols even where the study used another organism, and not in the table's order.

Column: 1471-2164-14-892-S4.txt--gene
Caption: expression data were included. This resulted in 538 eQTLs for study (see Additional file **4**)  Additional file 4Table of known LCL eQTLs  Click here for file
Genes (529): MYOM2 CHI3L1 CMPK1 LRRC8C IGFBP2 PGGHG ZFAND1 INPP1 SNTB2 ARMC1 C1D NUDT22 SMIM19 BCAS2 TRA2A PLAC8 CSTF3 COG7 SACM1L CPSF1 ACP6 FLVCR1 TOP2B PTGR1 TMEM116 CARD19 HNRNPH1 MRPL48 TK2 NOM1 THUMPD3 ZFYVE21 HOPX TLR10 CD47 HLA-DQA1 LTBR SURF1 TUFM RPAP1 EIF2B2 KGD4 TBC1D4 NME4 BBS2 SH2B3 GALNT14 ERAP2 MRPS9 SLC71A2 CLIC4 HEBP2 ENTPD1 SQSTM1 MCCC1 THEM4 AGA STK25 DCTN5 MR1 DRC8 UPF3A IKZF1 LRRC23 SEPTIN2 TMEM50A SLC38A1 GLT8D1 FBXO28 TYW1 ZFAND2A PARP9 S100A11 DAP SERPINA1 S100A13 USP13 SLC2A8 RAB24 SF1 FLYWCH2 SLC35F2 AMFR CLASP1 NAA35 TMEM204 SBF2 ARHGEF19 CDK5RAP2 C4orf33 ACCS GSTM4 CD151 TBCK SERPINB1 DMAP1 CDK2AP1 NT5E ERO1B NAAA PARD3 ANAPC13 PLIN2 GUF1 DCTD SWAP70 PRF1 RBBP5 NMNAT3 HLA-DRB1 PPA1 TYW2 BTN3A3 PGGT1B PPP2R3C IFT57 THAP5 HPS1 TMTC4 CEBPZ PEX5 CD58 SOS1 DENND2D MZT2A WDR41 RFTN1 CD84 PPA2 KLHDC10 FIS1 GPR183 SNRNP48 HLA-DQB1 TOR1B IMMT VAMP1 TRAPPC4 GSTM3 PHC2 CTSB SCCPDH IL15 RAB18 SPINDOC CHPT1 NT5DC2 KCTD10 EPRS1 DAPK1 NUCB2 STYXL1 LRPAP1 ACTA2 TMEM25 EIF2S1 NME6 ERAP1 PCCB CTTNBP2NL SDSL LY86 CCS NEDD4 BKGD VAC14 PHYH CARS2 NSUN4 UQCRQ ZNF354A CDKL1 SH3TC1 DHX38 GTF3A HBS1L SDHAF3 SERAC1 IMPA1 TLR6 SP140L C1orf216 B4GALNT3 PEX7 HPF1 NFX1 MLH3 CORO1C KYNU MGST3 CRIPT CEP43 TPP2 SVBP MYO5A UFSP2 NSA2 UROS POPDC2 ZCRB1 FARS2 POLE4 LSM8 HIBADH EAF2 MTHFS NUDT14 MGMT ODF2L ABHD4 RNGTT ZNF79 C10orf88 MRPL1 YEATS4 LDAH XRRA1 PNRC1 CRYBG1 IVD FCGR2A PRKACB PASK ANO10 PRKCB DDX1 EHD1 COX17 SHOC2 TRA2B NDUFS5 ATP5MK BLOC1S2 NAPRT TSG101 NQO2 ARMC10 TAMM41 NUBP2 PEX6 ORMDL1 NDUFA12 KLHL9 GGA2 APIP IRS1 CIAO1 SELL PIK3R4 HIBCH TTC13 TBC1D30 SNX16 ATP23 MBOAT2 U2SURP CCR1 ANXA5 B3GLCT MRPL43 CTSW PDCD6IP COPS6 MYL2 SPTLC1 CACNA1E ZNF213 ASRGL1 MAP1B IQCB1 SLC12A7 DHRS4L2 GSTO1 MRPL14 RALB SLC35A5 DHX32 PM20D2 PHB2 CLEC2B CKLF GLRX5 BTN3A2 CCDC88B ITGB1 F13A1 ANXA1 RSPRY1 DDX20 PPAT TCEANC2 RAB29 CD9 DNAJC15 TRIT1 ENC1 CZIB STIM2 POLR1D RPL37A CAT IFIT5 NBEA N4BP2 MRPL32 FOXRED1 P2RX4 PAQR8 NNT ZNF654 LRRC61 COX15 DHRS4 NAXE STAT6 SUDS3 EBPL ST3GAL4 ST7L PRMT7 MTARC1 SLC25A16 FCRLA VAMP4 ACP2 MTHFD1L HSD17B12 MRPL28 BIN1 SPSB2 WDSUB1 STK17B MRPL19 TMEM33 WNK1 MTHFD2 PTGS1 QDPR SNX2 VAMP5 IRF5 TLR1 SPRED2 S100A10 EIF2AK1 CAPZA1 COQ2 TCTN3 RNPEP GOLM1 LZIC CAMKK2 SIGIRR SURF6 SLC11A2 GSTM2 NDUFAF1 VAMP8 TMEM80 CYFIP2 SNRNP25 VTA1 LARS2 OSGEP GNL2 NSUN2 ADCY3 MCOLN2 MMUT GNA12 TCHP DCLRE1B MRPS10 UGDH CDC16 HAPSTR1 TAF1B FUCA1 HCLS1 CAV2 TAPBPL RPS6KB2 ARL4C SLAMF7 SCAMP5 GOLGB1 AP3M2 MLF2 SERF2 DMXL2 NMRAL1 OAT MFSD6 FIBP OSTF1 RPIA HERC2 DHRS1 MAPK9 PPIE RPF2 AHI1 MTRR DTNB SMG7 MDM4 RBMS2 PPT1 MAN2B2 PGAP6 CCDC126 TMEM156 ZSCAN29 NSL1 C1orf115 NGDN MEAF6 GATB PTGER4 HADHA CPEB4 GBP3 ITGB3BP ARPC3 METTL18 TRDMT1 TPM2 POLR1A SMARCA2 PAAF1 PANX1 SDR39U1 ITM2B TPCN2 GPNMB OCIAD2 NTPCR HIGD2A HSPBAP1 GPAT3 SLC7A7 LIN52 BLK NIBAN1 CCP110 DIS3L XPA SERPINB9 ERGIC2 MKRN2 TPK1 MUC20 BATF3 PPARG HMBOX1 ZNHIT6 FAM20B STAT4 TFAM TOP1MT PAM SLC1A4 NPHP4 OXNAD1 QPCT CD3D CAV1 RAB15 CCDC32 ST3GAL3 VRK2 POMZP3 HSDL2 QRSL1 P4HA2 SP140 EPHX2 DNAJC25 MPI GLUL CCDC85B MCM9 MEGF9 TNPO3 USP48 CHI3L2 ITGAM MAP3K2 NUDT2 ECHDC3 SMCO4 ACOX3 THAP6 TIMM10 ANKDD1A B4GALT1 NDUFA10 NAGK NAGPA C11orf21 AIM2 TMEM120A MAD1L1 SRBD1 ATP6V1D MASTL POLR1E SUPT3H CTSS ATP5MJ TUBB2A LRRC47 CDC42SE1 AXIN1 ECHDC2 CTSH PXK CIB1 TSEN2 TCP11L1 MCTP1 PCYOX1L RPL14 WDR48 LSG1 COMMD10 DYNC2I1 AP4M1 POP5

Column: 1471-2164-14-892-S3.txt--GeneName
Caption: in multiple disease populations across a number of brain regions [7,8] (see Additional file **3**)  Additional file 3Table of known brain eQTLs  Click here for file
Genes (877): RAB3B ZNF419 AFG2B RETREG1 INPP4A SDHA SLC46A2 RPS23 CSGALNACT2 GNA15 GUF1 ZNF571 PHOSPHO2 CD151 RPL14 DLG4 ADA2 RAD51C VTA1 NCAPD2 HNRNPH1 BAG5 ATP5MK COL4A4 UFSP2 RPS9 NDUFA10 GNG8 S100A1 LGALS3 TSEN2 PCNX1 SMPD3 SMIM19 PREPL LRPAP1 FTCD LNPEP ABHD12 TDRD9 ARHGAP25 GPR4 RIGI TSNARE1 KNOP1 MCMBP ENDOG H4C3 PPIP5K1 STX1B TPD52 FLYWCH1 METTL21A DPP6 PSPH MED10 ODF2L PHF11 KCTD7 PCYOX1 UTP15 BORCS7 BCL10 GNL3 SFTPD ERAP1 FBXO40 TSPYL1 DNAJC12 SCAPER RAD23B LRRC2 SPAG8 RAB3IP PTGR1 NDUFS5 ENO3 CCDC127 OSTM1 MYO15A B3GALT1 NUMA1 WDR48 FAR2 TMEM50B SESTD1 RAP1A NUP50 CHAF1A KIF20B USP4 EFCAB14 AGMO VASH1 CKAP4 MMP16 N4BP1 RWDD2B AKAP10 CPEB4 SPMIP6 EP300 ULK4 SNX19 MIA2 B3GLCT NAPRT OCIAD2 PTER SHISA4 PPAT GPR83 ASTN2 PRIM2 PPP6R2 PAAF1 C12orf60 MAPK8 POLI KCNA6 WIPF1 MLIP TMBIM4 UPB1 APIP YWHAH SLC25A1 SETD4 TPM2 DARS2 BTBD3 CRHBP POU2F1 DDX17 TMEM86B COX7A2L TNPO3 ANXA5 CAMK2D CLDN10 ZNF506 CNTNAP2 NDST2 ADRA1A YWHAB ZNF709 TPCN2 RNASEL IL33R MICALL1 PNMA2 ZNF596 C17orf75 CCDC88B VRK3 CHCHD2 GPATCH1 LRFN5 AMFR TENT2 ZKSCAN7 RRM2B CCDC90B PPA1 FKTN EFCC1 FBN2 OGFRL1 SLC1A7 EIF2S1 NUP42 ASNSD1 ZNF268 EFHB CWF19L1 TTC12 INPP1 UTP23 UROS POMT1 SF3A2 OLA1 SLC24A4 TMEM45A THNSL2 SEMA6D IPO8 TOGARAM2 ZSWIM7 PEBP4 LIN52 LURAP1L ARNT UBE2Z PITRM1 CHN1 BBS9 SEC31A RPUSD4 ERAP2 IGSF5 COL16A1 N4BP2L2 PIWIL2 TCF4 MRPS14 GLS LPIN1 RGMB MXRA7 OSGEP ICAM3 BAG4 RGR CYB561 MTCH2 DDT FEZ2 PILRA CDC25B SLC38A1 BCAP29 TMPRSS5 ENOSF1 CHRNA7 ADCY2 ELAC2 TIMM10 ZBTB35 SFXN1 MACROH2A1 PDE1A TCFL5 MPP3 CENPQ COA6 CDC42 CRLS1 OSBPL8 MRPL21 UBA6 PTPN4 FTSJ3 CAST NPHP3 FMO2 SLC35D4 SHC3 CUL2 NSUN2 ABCF2 ZNF132 CTBP1 SAR1A PCDHB2 CCDC171 PPP2R2C RPS20 CBLB AMACR ENPP5 BICD1 SLC25A24 BBS1 GCSH ADD3 TESC MCTP1 SLC25A23 MOBP ZSCAN29 FAIM POLE DEMA1 ANO3 BBX PISD USP31 ORMDL1 SMC2 C1QTNF4 ARPIN PEBP1 PEX6 TREX1 FLT3 SOS1 MRPL19 FADS1 LUZP1 ASB5 RPL13 ADHFE1 SF1 THEM4 DHRS1 INCENP PILRB FLCN INPP5F KCNRG TEK BLOC1S2 WDR55 YWHAZ NT5C3A ZSCAN18 CLCA4 TTC39C EXOSC6 ZNF106 CDKL1 FOXRED1 LONP1 IMMT SAMD10 FECH TRMO KCNIP4 ROR1 AS3MT BRCA1 ANKRD28 SLC25A12 TMEM80 SMIM7 RNF14 TLK1 DDX11 SCRG1 RREB1 MRPS18C RNF187 TIRAP MINK1 LRPPRC HSD17B12 FAM120B POLR1D C1orf50 FZD3 INPP5E FREM3 OSBPL1A IRF5 NANOS1 GALC PDCD2 NSUN6 SUPT3H IL10RB MBP CRYBB2 UTP18 CAMKK2 CFLAR SOHLH2 FARSB AKR1C2 H1-0 KPNA3 SETD9 HCLS1 DRC8 QKI RPL17-C18orf32 WNT2B SLC25A27 UTP20 MYH7B NUCKS1 FBXL5 FAM149A GRINA TUT7 FAS SURF6 TPD52L2 ATF6 IQGAP1 SPATA1 PHYH SOCS5 SPG7 AP1S3 POFUT2 FDX1 ARMC10 MTBP TYW1 ZNF654 PSD3 IRAG1 KYAT3 CPT1A ELMO3 FOLH1 RPL31 HSPA4 POLDIP2 TOR1B VSIG8 PTGER3 STX19 CDK5RAP2 ELP5 PCSK6 KCNE4 ACOT11 ZNF148 TCAIM ACP6 CHMP2B PPP1R1C MROH8 PDLIM4 ATXN3 STPG1 CCT5 COL5A3 ADPRM PPP1R7 DFFB CENPP WHRN CEP192 ECD CPVL NMRAL1 IFNAR2 BCO2 GFM1 SOX11 HP1BP3 MTRR LTBP4 GCK ZHX2 OSBPL2 CLK4 PLEKHB2 BNIP3 SLC35F5 MYSM1 LARP6 UBE3B CPNE3 ENDOD1 DERL3 RAPGEF2 XKR6 GLTP SF3A1 MRE11 METTL18 ZC3H13 RPL27A DTX3L MGMT KCTD21 PYROXD1 CCDC9B SLC68A1 GFPT1 OR2L13 SLC30A9 AKR7A3 PPIL6 DCP2 THSD7A ACBD3 ANKDD1A KPNA1 RABGAP1L ZKSCAN1 CPSF6 CRIPT TAPBPL ANO5 MFF KCNMB2 BTN3A2 RAB6B LRRC61 LRRC23 LY6H NRIP3 WSB1 GMPS LEPROT OMA1 AASDHPPT STXBP6 FBXW8 LDAH DENND10 ACVR1B RAB2A TSPO IFIT1 LRBA CEP68 HMBOX1 ITGB3BP CKS2 PEX19 ZNF678 NTRK3 UNKL SLC9D1 NPY2R CARD8 ZNF471 SIRAL2 CBR3 TEFM PRPH2 SNX16 EIF2AK1 ARMC2 GSAP SMARCE1 MPHOSPH6 PRKAR1A GBP3 RNF10 S100A13 SETD6 DNAJC15 ZNF638 MED24 C8orf34 PRPSAP1 PKD1L1 ASRGL1 WFDC3 OSBPL11 SIRT6 KATNBL1 PPP2R3C NDUFAF1 VCAN ZNF30 PRR4 SHPK STEAP2 HECTD4 FNBP4 ITGAV SMAD9 METTL3 LIFR ALG6 HDDC2 RPL36AL ATG10 STRIP2 TIPRL SERPINI2 GLIS1 CERS5 SYS1 PEX7 MTHFR ITIH4 NPAS3 KCNJ3 ZNF502 ENTPD4 ZNF266 LRFN2 SMG7 TFG IQCB1 SUSD1 OSTF1 EPHA3 PXMP2 C3orf38 CD40 ANKRD1 TNFRSF4 PIP4P2 CASP6 DLEC1 MMD TRIM33 KCNAB1 ZNF514 PRKCI COX5A TNNI3K SNX32 TAF1B COMMD2 DHFR AZIN1 CAP1 ANAPC13 LXN PPARG GLIPR1L2 RHOA TMEM183A PCM1 GLIPR1 NKAIN2 IL33 SLC25A34 TPP2 C7orf25 SLC44A3 DCLRE1B OAS1 TSGA10 GDPD5 HES6 TARDBP RIMS2 COLEC12 TFEB ERO1B NANP FTO KTN1 EXT2 SMIM8 TTC32 CNOT9 MAP1B PLA2G7 ATP5MC2 CNN3 ATP8B2 ANKRD27 PLXNA2 XXYLT1 SLC7A9 PLPP4 ITCH ZNF493 OPTN MMRN1 CDH12 SETD3 IFIT5 NHERF2 ANXA11 TPM1 EXOC2 MPRIP DMAC2L DPM2 VILL ZNF7 BCAS1 AIFM2 GABRA2 BTNL9 HMGN1 LINGO2 L3HYPDH MYO9A SOWAHC PLXDC1 TNNC2 VAMP1 GSTM5 ELN GNLY RUFY2 SSR3 ARHGEF19 TDRD5 N4BP2 USPL1 WARS2 RARRES1 WDR47 GCLM SEPTIN4 FAHD1 GALM MBD4 GUCA1B INTS10 NSFL1C ADD2 GRID1 H6PD CAMK2A EVI2A TNRC6A GPNMB ZNF331 AKAP9 ARMH4 PRPSAP2 GRB10 RCCD1 CCAR2 EI24 GPR107 SURF1 SLC67A2 RPS26 ELP2 DCLK1 RPS15A COX11 PGD SEC61G ALDH2 VHL TRIP10 SNRPA1 SLC13A3 CLCN7 CCDC32 CD53 COL21A1 KNSTRN C2orf69 CABYR ENTPD1 SMYD4 SLC16A9 MON1A CTSB DHRS4 SLC2A8 HEATR1 GLS2 CABCOCO1 NUSAP1 SNAP29 DOCK9 NSMAF PARVB CCSAP RBBP5 SENP6 CAMLG MAPK12 TMEM259 GNMT ANKRD16 SHE ART3 KIF25 SUCLA2 RAD52 DENND5B GSTO2 TRMT5 ZNF391 GMEB2 C1QTNF6 AP3S2 KCTD12 HAPSTR1 ERC2 BAIAP2 PRSS3 TNFAIP8 ERMAP CNTNAP4 CADM1 CRYBG3 ATP9A HBS1L CCDC57 PTPRCAP CENATAC LEMD3 THG1L GAPDH ZNF333 TXNDC17 SKIC3 MRPL43 FBXO21 ECPAS GGCT NTNG1 SFXN4 ZNF544 WDR49 ACSL3 ALDH8A1 SLC25A26 SAAL1 OPRK1 CPT1B ARF6 CREB1 TTC21B HEATR3 MED4 BRWD1 RSRP1 CD3E SYNE1 KIAA0753 TIPIN MMAB SLF1 COL9A3 SPRN WDSUB1 CDS2 SNRPE KLHL27 PCSK2 RCVRN IGFBP5 WDR41 DDX18 TOP1MT LGALS8 APPL1 BATF3 EEF1A1 PGS1 GPR45 NKAIN1 NDUFB1 PRKD2 IKZF1 AGT MAN1A2 ST7L ZSCAN31 CD274 RTF2 SLC15A2 ICE2 ARHGAP29 CENPN PIGP CPNE1 CMTM7 PIK3CD ATXN1 FRMD6 CACNB4 MFHAS1 WAC NEDD8 ABO MEF2C TPGS2 TMUB2 UBAP2L TRIM69 ACOT2 MYOM2 LARS2 UBE2I CHRNA6 ZCCHC2 FAM221A PPIL3 CCDC117 NAPB SERGEF UBR7 SERP1 SAXO2 CFAP95 MTG2 PSEN2 QRSL1 MLH3 CLIC6 NBPF3 DSCC1
